Source: Rummagene, which extracts columns of genes from supplementary tables. Genes are given as human symbols even where the study used another organism, and not in the table's order.

Genes (35): AHSP, ALAS2, APOBEC4, CA1, CCDC87, CHST8, CT55, CXCL14, CXCL6, DEFA3, EPB42, G0S2, GARIN4, GJB2, GPX6, HBA2, HBB, HBD, HBM, HDC, IFIT1B, IFT70A, IL1A, LIF, LTF, MORN5, NR4A3, OLFM4, OLR1, PGLYRP1, PRKCG, SLC4A1, SMIM41, STPG3, VGF
Column: 12967_2024_6010_MOESM1_ESM.docx-0-Gene

Genes (21): BRICD5, BTF3, CXCL8, EIF2S2, GATA2, GOLGA8R, GP1BB, GPRC5D, IL1B, LENEP, LTB4R2, OLR1, PF4, PPIAL4A, PTGES3, SHISA8, SKA2, TMEM265, TUBB1, ZNF429, ZXDA
Column: 12967_2024_6010_MOESM1_ESM.docx-2-Gene

Paper: PMC11697465
